Paper: PMC11429478
Gene lists read by software from the paper's tables and supplementary files (Rummagene). Names were converted to human gene symbols, whatever the organism studied; row order is not kept.

Column: 13567_2024_Article_1368.nxml-Table_1-Gene_name
Genes (7): NLRC5, TLR3, IFIT5, OASL, MX1, GAPDH, IRF7
